Source: Rummagene, which extracts columns of genes from supplementary tables. Genes are given as human symbols even where the study used another organism, and not in the table's order.

Genes (159): AARS1, ABCE1, ACTR3, AK2, ALCAM, AMOT, ANXA6, APRT, ASNS, ATIC, BAG3, CA2, CALCOCO2, CALM1, CALU, CAPZA1, CAPZB, CAST, CBR1, CCT2, CCT3, CCT5, CCT6A, CCT8, CD276, CD2AP, CD9, CDC37, CDV3, CEP55, CHMP1A, CHMP4A, CHMP4B, CLIC4, CLTA, CLTB, COPG1, CPNE1, CPNE3, CTPS1, CTTN, CXADR, DAG1, DBI, DBN1, DBNL, DNAJC7, DNM2, DSG2, DYNC1LI1, EEF1B2, EEF1D, EHD4, EPB41, EPB41L2, ERP29, FLOT2, GABARAPL2, GFPT1, GIPC1, GNAS, GOLM1, GPI, GRB2, HGS, HINT1, HPRT1, HSPA4, HSPH1, HYOU1, IGSF8, IMPDH2, IPO5, IST1, ITGB1, JPT1, KHSRP, KIF23, LMNB1, MAPRE1, MARCKSL1, MCFD2, MIF, MSN, NASP, NCSTN, NDRG1, NENF, NHERF1, NME1, NSFL1C, NUCB2, OLA1, PARK7, PARP1, PDCD6, PDCD6IP, PFDN2, PGD, PHGDH, PLD3, PLS3, PPA1, PPIB, PRDX2, PRDX4, PRKCSH, PSMB6, PTGFRN, RAB10, RAB14, RAB5C, RAB8A, RACGAP1, RAD23B, RCN1, RCN2, RHOA, RPL15, RPL6, RPL7, RPS18, RPS21, SDCBP, SDF4, SH3GL1, SLC12A2, SLC16A1, SLC39A14, SLC3A2, SLC7A5, SNAP23, SQSTM1, SRI, STAM, STMN1, STX12, STX4, STXBP3, TARS1, TAX1BP1, TBCA, TCP1, TF, TFG, TFRC, TOLLIP, TOM1, TPD52L2, TSPAN3, TSPAN6, TXNDC12, UBXN1, UCHL1, USP5, VPS35, VTA1, YARS1, ZYX
Column: mSystems.00194-19.nxml--Gene
Caption: NiV-F was confirmed (Fig. 2B). A full list of VLP-incorporated proteins is shown in **Table 1**  Genes and number of VLP incorporated proteinsVMT (65)AARSABCE1ACTR3AK2ALCAMAMOTANXA6APRTASNSATICBAG3CA2CALCOCO2CALM1CALUCAPZA1CAPZBCASTCBR1cc2d1aCCT2CCT3CCT5CCT6ACCT8CD276CD2APCD9CDC37CDV3CEP55CHMP1ACHMP4ACHMP4BCLIC4CLTACLTBCOPG1CPNE1CPNE3CTPS1CTTNCXADRDAG1DBIDBN1DBNLDNAJC7DNM2DSG2DYNC1LI1EEF1B2EEF1DEHD4EPB41EPB41L2ERP29fam21aFLOT2GABARAPL2GARSGFPT1GIPC1gnai3GNASGOLM1GPIGRB2HGSHINT1HN1HN1LHPRT1HSP90AB3PHSPA4HSPH1HYOU1IGSF8IMPDH2IPO5IST1ITGB1KHSRPKIF23LMNB1MAPRE1MARCKSL1MCFD2MIFMSNNASPNCSTNNDRG1NENFNME1NSFL1CNUCB2OLA1PARK7PARP1PDCD6PDCD6IPPFDN2PGDPHGDHPLD3PLS3PPA1PPIBPRDX2PRDX4PRKCSHPSMB6PTGFRNRAB10RAB14RAB5CRAB8ARACGAP1RAD23BRCN1RCN2RHOARPL15RPL6RPL7RPS18RPS21SDCBPSDF4SH3GL1SLC12A2SLC16A1SLC39A14SLC3A2SLC7A5SLC9A3R1slc9a3r2SNAP23SQSTM1SRISTAMSTMN1STX12STX4STXBP3TARSTAX1BP1TBCATCP1TFTFGTFRCTOLLIPTOM1TPD52L2TSPAN3TSPAN6TXNDC12UBXN1UCHL1USP5VPS35VTA1YARSZYX

Paper: PMC6759566
